Gene lists read by software from the paper's tables and supplementary files (Rummagene). Names were converted to human gene symbols, whatever the organism studied; row order is not kept.

Genes (13): CCND1, CCNA2, XIAP, CDK1, PCNA, CCND2, MYC, BAX, CDK6, BAK1, BBC3, CCND3, BCL2
Column: FEBS-292-3986.nxml-Table_1-Unnamed_0

Genes (31): PML, GPX1, CDKN1A, EEF1A1, TSC2, CCNK, MLH1, TNFRSF10D, RABGGTA, PRKAB1, HIC1, TRIAP1, ARID3A, APC, PRDM1, RB1, BTG2, TRPM2, TP73, DDB2, HTT, PTEN, MDM2, CASP6, BCL6, FAS, BBC3, HGF, PLK3, CD82, P2RX6
Column: FEBS-292-3986-s001.pdf-0-0_3

Paper: PMC12326943
